Gene lists read by software from the paper's tables and supplementary files (Rummagene). Names were converted to human gene symbols, whatever the organism studied; row order is not kept.

Genes (1805): ABHD3, ADAP1, TMEM131L, PANX2, CCAR2, YPEL2, EIF4EBP1, PRTFDC1, PTGFRN, BCAM, NXPH4, SERPINI1, ENTPD3, MACO1, PCDHGA2, CDK6, MYH3, PCDHB10, CYRIA, DNM3, PLSCR4, PXDC1, GXYLT2, EFR3B, MXRA8, PCDH12, DHRS3, ATP13A5, HSPA8, RASSF9, RNF144A, DLL4, SKOR1, PRKG1, ZNF222, SLC16A9, ABCC4, CRISPLD1, NCOR2, PLOD2, RBFOX3, ACOT7, SLC30A3, C12orf42, MYO10, QSOX1, FOLR1, ARHGEF40, HEATR5A, MAP3K5, OSBPL10, HOXB4, PNPLA7, PCDHGB1, TMBIM6, SSH2, ITGB7, LGI3, SPRED3, SDC1, TSPAN3, ARHGAP44, ULBP3, KDELR3, ARHGAP31, CACHD1, TRIM6, HOMER1, TMT1B, ARB2A, DBNL, SOX9, KLHL2, SLC39A8, INF2, NXN, TNS3, S100A2, ZNF568, ZNF234, AGPAT4, SOX2, DUSP6, SLFN5, NTS, ANKMY2, RASGRF2, ZNF860, B3GALT1, GLRB, ZFC3H1, UGDH, ZIC5, COL18A1, ELOVL6, TXNDC5, CASS4, RNF170, STEAP1, MFHAS1, PRSS12, CPNE4, DMTN, PBXIP1, ST3GAL6, PID1, PCDH7, CCDC154, ZNF559, ITGB6, JAG1, PCDHB4, AKAP7, MEIS2, RAB9B, PRNP, STEAP3, SBK1, HS3ST3B1, MAP1B, SLC22A15, GPC4, GNG4, BTBD3, PRORP, CD109, APLF, ZSCAN18, JUNB, YPEL5, JHY, NEK9, ACO1, CREB5, SLC35F1, ZNF585B, UNC5A, CSRNP1, INPP5B, CTNNA3, ACSL1, CALM2, VAV3, MBIP, RRAGD, MLXIPL, LMO4, SLC10A5, GLI1, ZNF334, GULP1, TMEM8B, BIRC7, HMGA2, NOVA1, PRPF39, SLC18B1, EYA4, C2orf72, NDRG1, VEGFC, LFNG, CYS1, BKGD, E2F6, XKR6, ZNF610, CAMK4, TMEM45B, SPATA6, DISC1, CNIH3, PLEKHH2, NCF2, LIMD2, NEXMIF, PLXNB3, SCEL, ARFGEF3, PIWIL1, ARHGAP26, DLX2, F13A1, PLXNA2, MTCL3, CA13, MVD, OTULINL, ZNF419, ATP8A1, BCAR1, FBXO11, PPM1K, PLD1, BMP7, PGM3, DNAH6, SLC39A10, FAM229A, PLEKHG6, CCNC, CYBRD1, SLAIN2, GATA6, ERO1B, GALNT10, CAPN13, STING1, GDF11, WNK4, RDH10, STX5, SNTB1, PRR4, MSRB3, UPP1, GJB2, FBXO16, FAM114A1, TMBIM1, ERRFI1, HDX, ISL1, PSMD6, STX19, NTN1, SLC2A12, JAZF1, CXADR, RASIP1, RBPMS2, SPINK4, SLC37A1, ABCC11, DESI2, PCDHA1, RAP1GDS1, SYK, BMPR1B, AHDC1, FHL1, MAGEE1, PTPRT, PDIA6, SLC30A7, LNX1, PGRMC2, PCDHGB6, ELMO2, FAXDC2, TMEM123, GPR75, TMPRSS4, RASD1, CRPPA, ERN2, LRP4, PCDHB13, FBXO2, CEP112, NIBAN1, BACE2, PLEKHB2, UBAP1L, PPP1R14C, TNFSF15, RBMS1, DPY19L1, CAP1, TMEM263, ADGRL3, FEZF1, ZNF257, AKAP6, FAM43A, RIN2, ST14, NAB1, SEMA6D, KISS1, FN1, INHBE, TBC1D2, LYN, ZNF385A, CITED1, FBLIM1, BACH2, CMTM8, AKAP3, CORO2A, SPATS2L, PLS3, RUNX2, TMEM86A, TFEB, MRAS, BAIAP2L1, GLYATL1, CCSER1, OAF, PMEPA1, ROBO1, TBX3, FZD7, AHR, HEY2, DIP2A, BRWD3, TNNT2, VPS37D, STARD4, KLK6, CALY, FNDC3B, CCDC160, GUCY1A2, ASPH, KCNK7, GAREM1, DOCK4, HNMT, AMY2B, ANO5, OLFML2B, IL4R, SPRR1B, AOPEP, B4GALNT3, HUNK, GLI2, LNP1, LDLRAP1, NR3C2, ARHGEF4, PCDHGB3, GDPD1, TSPAN9, XPNPEP1, ISL2, MACROD2, ACVR1, NQO1, ZNF773, TPK1, CERS4, CXXC5, PABPC4L, GYG1, NBEA, FAM89A, SPINK1, LRRIQ3, PCBP4, TPO, GYG2, ATP8B3, EGFR, RBMS2, TRAM1L1, RGS10, DHCR24, SCGB3A1, TRIB2, ATP8B4, ZNF93, TALDO1, PRKCA, ENPP3, MYO18A, MCIDAS, ADAM28, ARSJ, ZNF491, RCAN2, CTHRC1, PITX2, LAMC1, KRT81, BIN1, TGFBR2, DNAJC3, KAT2B, PCDHAC2, ADCY3, TPM2, SLC30A9, ZNF605, NBPF20, LBR, LRAT, KLF3, CLN8, RRM2, SRD5A1, C1RL, ATOSB, AIG1, MIEF2, OSBPL1A, TEP1, CTSB, APP, STON1, MIS18BP1, POLN, NDRG2, STX1A, OSBPL5, AGRN, TMEM63A, MMP19, TGFB1, IL11, GRHL1, CNN2, KLHL5, TLCD3A, GSTA4, OCIAD2, RPS6KA1, EGLN3, SGMS1, ZNF506, PTPRE, PEG3, ELL2, ARHGEF10, SLC29A4, ZNF415, NEDD9, CCDC148, C3orf52, LHFPL6, PTK7, HLA-DQB1, FZD8, SPRY2, DGKD, GPX4, KLHL7, TRAPPC12, PDE11A, OLFML2A, SLC6A8, SMAD9, SEMA6C, SYT16, B3GNT5, COL4A4, CCDC146, ATP6V1E2, DNMT3A, CIBAR1, ZNF827, SAXO2, GOLGA7, NCALD, FBN1, ING4, SYCP2L, SOX11, TNFRSF1A, GSN, STOX2, DNAJC12, CAT, PRPS1, CADPS2, HES1, SEMA3E, PCDHGC5, RECK, KPNA3, KCNMB4, CPE, RAB31, TTN, NOL10, GJA3, TTYH3, ITGAV, ARID3B, WNT4, ST6GALNAC1, MIDN, DOCK5, DPT, SIRPA, FOXQ1, CA14, UMODL1, TAS2R10, SPIRE1, VDR, DHRS9, SPMAP2, PKM, AP1S3, DRAM1, FER1L6, ABHD17C, PPP1R1A, PPP2CB, SPATA6L, LPIN2, ANO7, SLITRK5, AUTS2, KRT16, RAB19, GPLD1, ZNF84, ADAMTS7, ANXA1, SGCE, SOWAHC, LRRC4C, SMYD3, PTAFR, VSIG10L, PGM1, DNAJC10, HOXC9, PDK1, ABHD4, SYT10, SLC9A6, ELFN1, SRC, CFAP410, GLB1, AGO4, MATN3, SELL, SLIT2, FIGN, SAXO4, TMTC2, ZNF778, CCDC63, ASAP2, SMO, TMEM178B, ZNF285, ONECUT2, ANXA2, TIMM23B, MFSD6, AJAP1, CASD1, LIPH, FGF13, TMSB15B, TBXAS1, ANKRD10, TUBA4A, CDK14, PAK1, NUP42, SPOCK3, DOCK3, MAF, CLEC2D, C2CD4C, SH3D19, PGD, BMP1, IQUB, KCNJ4, MKRN2OS, ERC1, UGT2B7, TLE2, ARNT2, CLHC1, NKAIN4, NMD3, PLCD1, ABCC3, SACK1A, PTPRU, MGST1, LGR4, SLC38A10, ZNF615, SALL2, CHST8, PLXNC1, COL1A1, KLHL29, MCTP2, TES, BMP6, PRMT2, FOLH1, GNG7, RTN2, FILIP1L, PGAP6, CETN3, ME1, NPNT, IGFBP3, MEIS3, CARD10, PDE8A, GPAT3, PSME4, QPCT, COPB2, RRBP1, ETV4, BAIAP2L2, SEC14L2, ZNF112, CAMP, FKBP3, VWA5A, EFNB3, ZC3H12C, HOXB3, RGL1, OXTR, PPARG, ANG, SLC44A3, SPECC1, EVA1B, MAP2K3, NCAM1, NR4A1, RASL11A, FARP1, UPRT, SLC16A3, ROCK2, PYGB, LYPD1, PRR5L, IRX4, TMEM38A, ARMCX2, SEPTIN10, CEACAM5, ASIC1, MAP2K4, GUCY1B1, FBXO33, NFIA, ACVR1C, MINAR1, ZNF155, COCH, SACK1E, KCNJ12, VIPR1, PTPRM, CHRNA1, EVI5, FXYD3, TRMT9B, RUNX1, MEGF10, ZSWIM6, DLL1, EIF2B4, TIGD2, AXIN2, CPLANE1, LPIN1, SLC25A27, TCP11L2, BNIP3L, TGFBR3, CFL2, CYP39A1, LCOR, L3MBTL3, BEND7, LARGE2, TSPAN12, SLC8A1, ENPP1, SCARF2, ZCWPW2, FOXP1, CD163L1, SLC13A3, GRB10, TMEM18, GRB14, RAPGEF3, AGR2, ANXA3, BCL9, ZNF829, KLHL14, NT5C2, PLA2G15, DLX1, ABR, CHPF, ZNF224, LIMCH1, C1orf116, CAPN5, NOVA2, SLC36A4, LASP1, AASS, VILL, AP4S1, LRIG3, ANKRD29, TTC14, PSMC5, PLEKHG1, DDX47, PXDN, FURIN, MTURN, SUCLA2, NAV2, CA2, WTIP, RND1, PLCB1, DUSP10, LEPROTL1, CAMK2N1, STYK1, TTLL7, PDE9A, SH3GL3, CCDC38, COL6A2, ANKRD45, PON2, ZNF256, CCDC69, TESC, GDPD5, TSPAN5, FSIP2, RNASEH1, CECR2, HID1, PIM1, EYA2, C1QL3, RNF144B, PXN, ILDR2, ACTG1, TNFRSF10B, ABHD2, ME2, FRAS1, CTSO, CNBD1, RFTN1, OSMR, MAN1C1, ROBO2, EHF, G2E3, KLF5, LUZP2, QTGAL, FAM8A1, SEMA7A, POGLUT3, CATSPER1, TNS2, SCARA3, C8orf58, AFAP1, NT5DC2, KIAA1614, VAX2, FIBCD1, ADGRL2, VWA5B2, CPSF3, ASRGL1, KCND3, PGPEP1, ZNF225, IBSP, VPS37B, SGK2, HDAC8, GASK1B, SHH, KIDINS220, NMNAT3, ZNF266, SH3BGRL2, CACNB4, PAPSS2, MAPRE3, CNTLN, USP43, USP46, DUSP4, CLSTN1, DAB2, GFUS, ST3GAL5, CCDC13, ITGA6, ZNF549, C17orf58, RAB27B, DHRS7B, SLC9A5, SARAF, HYI, ACOX1, STAU1, WDR1, FBXO44, LPAR1, MICALL2, CRIP2, TMOD2, IRF5, PWWP3A, KIAA0825, SOAT1, ZNF548, PDE5A, CFAP144, ASPHD2, SSTR5, ADAMTS9, FBLN5, VSIG10, SLX9, FGFR3, SPATA13, ZC3HAV1L, ZSCAN30, ADAMTS3, IKBKB, RIPK4, SYTL1, PARM1, GTF2IRD2, SYNE1, SLC9D1, GFRA3, CPOX, RHOQ, FHIP2B, CAMKK1, ADAMTS10, DACH2, RCBTB2, VPS35L, TIMP1, VASH1, LTBR, NOL4L, ITGB8, SLCO1A2, F3, DMD, LRP1, ACAA2, CAPN2, MYOM1, CYP4V2, ERICH2, PPARGC1A, HPCAL1, PLEKHA7, SEC61B, SH2D4A, MYRFL, RAPGEFL1, ALCAM, ZNF423, ITGB2, STXBP5L, GALNT13, UPK3B, SGCD, ZC2HC1C, PABPC1L2B, SLC66A3, MDGA2, STXBP5, MBP, UGT8, NEDD4L, IL18, OSGIN1, ACE2, MR1, VGLL1, MIA3, OPHN1, MYRIP, TRIP10, MAP7D1, ANKH, LARP6, LPP, GPD2, SEC23A, NKX2-8, MUC5B, PSD2, S100A10, SUSD1, PAG1, FNIP2, ITGA5, ZNF441, RALGAPA2, CIB1, MOV10L1, NOSTRIN, MEF2C, DGLUCY, ULBP2, ASAH1, NKD2, SIM1, NTF4, GPC6, SLC37A3, LMAN2, CUEDC1, BHLHE41, ACADS, CTF1, DSE, PITPNA, CMKLR2, TWSG1, PJA1, SPINDOC, ATOSA, P4HB, GPR84, CAMK1D, ACSS2, HS3ST5, MAP3K20, ENOX1, CCN2, CAPN8, UGT2B15, EFNA1, DPYD, COL4A3, DLG4, HOXB8, GCNA, NUDT11, SLF1, SLC25A24, RGS6, SEC11C, ZNF878, SRGAP3, SCAMP5, IKBIP, CTTNBP2, CRLF1, LRP12, ACYP2, ZNF625, CACNB1, DDIT4, SOX6, MUCL1, CCNJL, TMTC1, SYT3, SLC39A14, GAPDH, KREMEN1, PLPP5, C17orf67, HRH2, PSMA6, GPR39, SELENBP1, CSDE1, FBXL7, MID1, DDX1, SCFD1, USB1, CERS2, MANEAL, BCAS1, ISM1, RTN4RL2, DMRTA1, AMZ1, XDH, KLHDC7A, TMEM54, SLC4A4, CTNNA2, BCL11A, STARD8, SRP54, MN1, YBEY, ZNF251, ARAP3, EPS8L2, ADAM17, CDKN2A, B4GALT5, CTSK, TNKS, PNPLA2, GRM8, KCNQ1, SLC8B1, PCDHGB2, LRRC37A3, NR2F1, PRSS16, ADAM9, ASCL5, ID4, TBC1D16, CEP126, TAFA2, EPSTI1, PPARD, LDHA, PTGER3, CDC42BPG, DMGDH, GSR, FANCM, SLC49A4, SARNP, HSPE1, DENND11, ASB9, HOOK3, TBKBP1, TLE6, PROS1, ETV5, FAM221B, SLC7A9, PTPRB, TOM1L2, WWTR1, SEMA5B, TNFSF13B, NR2F2, CRABP1, PRICKLE1, MOB3B, NDUFA9, SEC14L1, ZNF275, AP2B1, SPRED1, EPHB6, CYP1B1, HMGN5, EPHA2, APOLD1, DNAI4, CD37, SPTBN2, MFGE8, ANKRD22, SAT1, RAB5B, DNAAF11, GABARAPL1, MXD1, WDFY4, PRICKLE2, JPH3, PLCL2, SEC24D, ZNF552, TMEM47, G6PD, FLNA, UGT2B11, RAB43, EML5, SH2D3A, BDKRB2, PCDHB3, COL6A1, SNRPN, NPC1, PDE4D, GPRC5C, ANOS1, UTRN, TOGARAM1, VWDE, CSRP2, PLCB3, SNCG, DRC2, CXCL17, GALNT12, ALDH3A1, ATP6V1B1, SPIRE2, PDE10A, ATP1A3, ACSL4, HERPUD1, PSPH, ABCA6, SORBS3, SPRY4, KCTD16, HBEGF, GNB5, DNAJC22, HEY1, FCGR1A, COX7A2L, FOXP4, ABCA7, MTHFD1L, ITGB1BP1, PKD1, LAMB3, P3H1, GPR161, GLIPR2, RAB11FIP1, MAFF, APLP2, PRKN, TNFSF9, SCGB2A1, TMEM33, GPRIN3, ZNF404, ZNF462, SREBF2, EFNB2, RAB32, EBF2, PITPNM1, ARPC4, ZNF586, LSS, CERK, UCHL3, ADD3, EGR1, ZIC2, PKDCC, CTNND2, RGCC, TNFRSF19, CREB3L2, PON3, ETS2, TSPAN8, ITM2B, CHPF2, PDGFC, RASGEF1C, CDC14B, SEMA5A, RAB11FIP5, GABBR2, PANX3, HIGD1A, SATB2, ITM2C, ECHDC1, TWF2, KCNF1, UBE2E2, NXPH1, PPP1R7, BTC, UGT2B17, COL28A1, CDC42EP3, NCMAP, ARID3A, GPR132, SPAG1, BRSK2, ACP7, PCDHGA5, PLCB4, GSAP, SEPTIN5, TNIK, AMPH, GALNT7, NIPAL2, FLT4, NPR2, SASH1, SCD5, CRACR2A, TXLNB, CAMK2D, XKR7, SAT2, HOXA13, CPN2, LPCAT3, BPIFB2, NHSL1, PRRG1, PLXNB1, GBX2, PLEKHA2, SCP2, GNS, PAX9, MDFIC, CMTM1, PGM2L1, CHST1, ITIH2, ZNF284, NAP1L5, COBL, ZBTB47, RIN1, RTN4, SEL1L3, NAP1L2, PPP4R4, SYDE1, PLEKHS1, TSHZ3, CD302, ADAM29, MALL, SDCBP, LDAH, GABRD, SH3YL1, FRY, ZNHIT6, LY6E, SMIM5, SLC2A13, PMFBP1, DLX5, ZNF880, PCTP, PLPPR3, CORO1A, PDXK, GPR137B, HYCC1, SIX2, ODC1, SNTN, KLHL28, MVP, MYH9, PCBP3, ADGRD1, DNAH11, PSD3, CCNYL1, HPX, HAPLN3, VOPP1, MAGED1, OR8A1, TUBB2A, NUDT9, GRM4, PLEKHA5, CMTM6, CFAP44, HOXB9, BAIAP3, PNN, RBM47, ITIH6, ANKRD1, KRT4, DORIP1, SOSTDC1, GPR37, GRID1, IGFN1, CCN1, CATSPERB, NPAS2, IL20RA, EIPR1, STK38L, CLGN, KLF4, ZNF732, BCAN, AFF2, F8, CGN, DTX4, CTSV, PBX3, TMEM178A, PCDHB14, LAMC2, SDR16C5, ATXN1, SCFD2, SMAD3, FAIM2, LRRTM3, PDK4, MIA2, SLC27A2, GNRH1, FBXW7, TBC1D19, DACT3, NHS, COL24A1, KCNH2, ITPRIPL2, HIC2, LRATD1, CLSTN3, SSTR2, ACOT11, TNFRSF21, SEMA4B, CAPN1, ANKS6, ZNF345, CP, FAM110C, CSTPP1, PRKACB, UST, PRDX6, ELP3, TTPA, NTN4, SDCBP2, SESN3, SULF2, HSPH1, STRN3, FLII, NTSR1, S100P, MAPK11, PYGL, RAPGEF2, RPS7, CAMK2N2, GRAMD2A, CCDC122, ATP11B, ARHGAP42, CALCOCO1, SLC22A23, BID, ATP8B1, BAIAP2, POU3F2, ADGRG1, EBF4, PRKD1, LMO2, GIPR, ERICH1, SHISA4, RAB26, HIF1A, ZNF281, SEPTIN6, SCART1, CTAGE1, BDKRB1, ATP5MC3, TRAM1, EFNA2, MNMIP1, LRP1B, RGS17, SELENON, DOCK11, ZFP36L2, BEND5, LDHB, RILPL2, TMEM44, SDK2, OLFM2, FAM149A, RIMBP2, EPHA1, SNX7, TCF7L1, VGLL3, MAP4K3, TIGD4, KRT85, HPN, MACC1, LEPR, KIF13B, FPGT-TNNI3K, SPTSSA, CACNG6, LEF1, ADGRF4, ACADVL, SCN5A, YWHAQ, ZNF382, PCDH11X, MYOM2, SLC23A3, SH3PXD2A, AMTN, DCLK1, PNCK, GAB1, COLQ, ZCCHC24, KHDRBS3, APOBEC3B, SH3RF2, PLXND1, RASGEF1B, PRKAA1, NECTIN3, ADGRV1, VMP1, SMCO4, SERPINA1, PUSL1, ADHFE1, BEAN1, FOSL1, MICAL1, KCNC4, ANK2, TRAPPC6B, KRT80, CDK18, CNR1, FBXO25, BAZ1A, SWAP70, FGD6, KIF5C, KRT86, DCDC2, SEC61G, MBOAT2, SEPTIN9, C1GALT1, ERV3-1, RIMS2, GLDN, ABHD8, TP53INP2, SLC6A16, RNF125, PRUNE2, ESRRB, DGKI, PHF21B, PELI2, ARAP2, SETBP1, ID2, FAM20C, CCDC136, PLCXD2, ALOX5AP, HECTD1, DCAF4L1, MST1R, INAVA, RNF148, LPCAT1, CBARP, TFF3, BCAR3, KCNV1, TYRP1, HS3ST1, PCDHGA3, SATB1, CA9, GALNT3, EPHX1, FOXO1, FGF11, PEG10, CSRNP3, FANCL, FNTA, ZNF850, USP5, LOX, PRKAR2A, SHC1, HRK, SLC44A5, RSRP1, TIMP2, PIAS3, SGMS2, GFPT2, CRACR2B, MCF2L2, WLS, FUT3, GSDMA, PDLIM5, ACTR3, TIMM13, ZNF597, ATP13A4, PCDHA3, CXCL8, EDN1, CORO2B, ACSL3, SMIM14, CCDC82, ACP6, CASP9, THRB, PHLDA2, PRKAA2, CSGALNACT1, ZDHHC20, CRYBG3, ADGRF1, RNF212B, SLC47A1, ANKRD35, BAALC, KIF1A, RORA, EXPH5, RNF183, DCLK2, LDB2, INSIG1, ZNF354C, SH3BGRL, MXRA7, PTPRN2, SMPD1, CCDC47, CD9, NLGN3, BMP2, CKAP4, HPSE, ST6GAL1, MCOLN3, ATP1B1, CASP4, SOCS2, BMAL2, FGF12, ZNF547, GALNT5, ALDH3A2, PCDHB9, ZNF585A, CXXC4, MSI1, PCDHGA6, SLC12A5, IKZF2, SNAP91, CUBN, ZNF772, RILP, GPX8, ARHGAP5, SLPI, MECOM, TRAK1, HGSNAT, TSPAN13, WIPI1, SLC6A6, DDX5, SNED1, DENND2C, TLE1, GCNT1, PTGER4, CDH4, BIN3, GPC1, LGALS3, CLCF1, FCGR2B, AFF1, FRMPD3, MARK1, MIOX, RNF145, F2R, SPRY1, ENTPD4, DGKA, ARHGEF18, CCNO, SHANK2, CHAC1, IZUMO1, PHGDH, MCTP1, SORCS2, HNF4G, KIF26B, C19orf18, MAB21L4, EPAS1, PRKG2, PCDHB2, SLC41A2, NDNF, TMEM156, TANC2, PCDHGA4, N4BP2L2, LMO7, FAM171A1, CPS1, EMP1, ATP7B, PCDHB11, NANS, BCL3, NAA60, SV2C, HS6ST2, SPARCL1, VIM, NR4A2, CYP2E1, ASIC4, ZNF528, SLC1A1, MSMO1, CD63, PALM, LRRC31, BRCC3, DEFB1, HSD17B11, MARCHF3, DRC3, SHROOM4, SLC45A3, PLCH2, CHRNA9, RND3, MANBA, EXO5, ZC4H2, CNGA1, RUBCNL, PHLDA1, ZNF790, AMDHD1, IL1R1, ACP1, ADGRB1, RASSF3, ADM, KIAA0513, IGF2BP2, SEMA6B, BMF, COL4A2, CEACAM6, RAB36, LAMA3, FAM184A, LDLR, SLC25A21, MISP, WNT5A, SNX6, LONRF3, EMID1, PTTG1IP, NCKAP5L, GPR143, NIPAL1, MUC5AC, TEC, MEIS1, ITGB4, CD151, TMEM120B, DLEU7, SBF2, SOX21, ARHGAP20, CARD14, CTTN, SERPINB8, DLG2, DTNB, PCDHB12, ZNF221, CCDC68, BTG3, CLYBL, CAPS, KRT23, TMC1, P2RY1, CHSY3, UBASH3B, TANC1, SLITRK6, CADM4, SLC5A12, ANTXR2, PALD1, PABPC1L2A, YBX3, HIPK2, GRHL3, SREBF1, EPS8L1, SLC4A11, FNDC3A, TUSC3, TOX3, LRG1, CHD5, PTPN21, KLHL20, HIP1R, TLCD2, KBTBD11, ZNF320, SCN1B, ELF1, GUCY1A1, IDH1, SAMD4A, ABCA10, MAPRE2, EEPD1, DCBLD2, COL3A1, FAM13A, EGR2, CEBPZOS, GLIS3, LRP8, ATP6V1C2, EPB41L2, GOLM1, NACC2, VASN, SHISAL1, UXS1, SLC16A7, GJB3, LYSMD3, CEACAM7, TANK, ZFP36, FAM229B, FNBP1L, FBXO32, PRDM5, SLC25A18, PHC1, ZNF223, THSD1, GLRA3, GALNT2, ZNF704, MED23, MSX1
Column: 9031723.f2.xlsx-Protein-coding_p_0_05_FC_2-Gene_ID
Caption: Table S2: differentially expressed protein-coding genes and lncRNAs  Click here for additional data file

Genes (1937): ZNF525, PLEKHG5, EPHA4, KLHDC1, MPPED1, FBLN1, DNAH2, KLF6, PTCD1, CENATAC, C19orf47, GSTM4, PACSIN3, CCDC61, SCNN1B, SACK1D, TMEM102, SHFL, PPT1, TCEANC, SPSB2, SCUBE2, CEP43, RNF182, NEURL1B, PARP12, BAX, PTGER2, ZNF768, RBM24, ZBTB25, UGCG, S100A1, VCAN, RCE1, HLA-DRB1, IGF2BP1, RIN3, ACOT6, CRACDL, LAMB1, GBP1, ZNF621, CCM2L, GPC3, PRAME, RAB34, BSN, ERVMER34-1, METTL27, INTS6L, SAGE1, IRF2BPL, RAB3B, GGT6, RPL36A, ADGRG6, SACS, SLC26A2, RFPL2, ADRA2C, TRMO, NKAP, ARHGAP8, GSTM3, WDR87, MAPK15, TKTL2, SUSD2, PIGH, LMTK1, FBXO24, GLUL, CEP55, LRRC2, ASCL1, SFR1, SCCPDH, GAMT, CCNG1, PPP1R3F, WNT5B, TRIM38, B2M, SLC17A9, DUSP23, COG5, MSX2, SLFN11, ACTR3C, STAT5A, TUBA3D, SLC24A3, TCIRG1, SYT13, ADAMTS15, KCNJ14, RAB11FIP3, ERMP1, STARD13, OVOL2, CAMK1, SMTNL1, RBM20, CYB5D2, SLC30A8, INTS15, DYNC2I2, IFNL1, LGSN, GIMAP2, ARL2, ENTPD1, NXPE3, CLDN3, LMO1, EHD2, PSMC3IP, RGS3, MEAK7, CCNI2, PRPH, BCAP29, VWF, SECTM1, C12orf56, NCAM2, KNL1, CCDC124, STK32A, TOR2A, TSKU, KCNH1, C8orf48, ZNF541, SHROOM1, TMIE, SYNGR4, MAPT, LMCD1, ZNF43, CDKN3, RBMX2, ZNF672, LDHD, PLEKHA4, OTOF, BCL2, NLRX1, DPAGT1, XAF1, APOL3, FUOM, CDCA7, POU6F1, SLC35E4, SDC2, OAS2, ALKBH4, GOLIM4, KCNJ8, MX2, CIART, CHST3, ALDH3B1, PROCA1, FKBP5, HPS4, VXN, FOXI1, ABCD1, BATF, NMI, TMEM31, SPAG4, MYL5, ZNF839, GTPBP3, ZP3, VTCN1, DDO, POGLUT2, RASGRF1, PAOX, OTOGL, ZNF438, NUDT16, MUC1, FRK, SAP30, ZNF575, ANO2, SAMD9, GPRC5B, SCNN1G, CELSR3, AQP3, CIMAP1B, UAP1L1, HARBI1, STC1, FOXO6, CHRM3, AP4M1, CYP4F22, KLF2, MXRA5, ZNF239, LACTB, MYO7A, ZNF473, SLC5A8, RAB3IL1, H1-0, SOAT2, HCAR1, E2F1, CIMIP2B, PLCH1, CHRD, SFN, ZFPM2, SIPA1L1, HTRA1, TNFAIP2, CAVIN1, HSPA2, SLITRK4, ABCC5, ISG15, PHLDB1, HDDC3, CPXM1, CA12, SLC2A6, TMEM121B, NUDT6, ZDHHC1, TEX14, EIF5, ACOX2, LRRC75B, TACC2, SYNGR3, HCAR3, RHBG, PARVB, IFT46, TM4SF1, IL17RB, PARD6B, ETNK2, ATRNL1, ACP5, NDUFV2, MYOF, ZFP1, DNA2, STAT1, SLC30A1, LAMP3, BMPER, ZNF580, H1-2, TRPV4, RCN3, IGDCC4, SERTAD3, STON2, PLAC1, SCUBE1, DNAH3, MAT2A, HRH3, TAP2, CENPI, HTR7, ATP2B4, EXOC3L4, SMN1, ARSK, ATP11C, DHTKD1, TUBA1A, BTN3A1, PPP1R3C, TMEM229B, PRR5, HUWE1, THBD, CATSPERG, TRPV6, SP100, RIBC2, AGMAT, FLT1, JPH1, MTMR8, FBN2, MTMR7, WIPF1, DDX28, TGM1, B3GNT8, ZNF22, TRIM69, ANGPTL4, RGS22, HELZ2, NR1H3, ANXA6, SIX1, IFI44L, NRXN3, H2BC4, NEU3, PEX6, ADRA2A, CLPSL2, STK26, IFI30, ZNF600, ZNF365, PAX5, LIPT2, CCR1, MCMDC2, COPRS, TSPAN10, POLR2J, ZHX2, KCNQ5, MATCAP2, ZNF181, MRPS2, RASAL1, GJA1, ADORA1, XXYLT1, PCDHB5, PSME1, COPS8, STEAP4, KIF12, PADI3, HASPIN, FANCB, FBXO27, AKR1E2, HERC5, ENPP2, IMPA2, TIMM8A, ALDH4A1, LSM11, TMEM168, KLHDC2, NKAIN1, RFESD, CACNA2D4, UNC5C, DET1, THAP8, NEUROG3, ABCA4, C1orf226, STARD5, FGD1, MOSPD1, QPRT, PLIN5, PLAAT2, GATA4, CDR2, NR2C2AP, NFATC4, FCGRT, MEIOC, POU3F3, ASZ1, PAPLN, IL19, ZNF630, NXT1, PLCL1, EN2, CA5B, ZSCAN21, STEEP1, SLC27A6, MSRB2, PKP1, FHIP1B, HILPDA, ALDH1A3, RIGI, FERMT1, PDE4B, TNK2, SP110, CDKL2, MGP, USP54, CDK5R1, PDZD7, DUSP5, IGSF5, S100A6, CYP24A1, ETFBKMT, PRKRIP1, TGIF2, ADAMTS19, SLC2A4, CNIH2, ZNF628, IL1RAP, DBF4, LRFN5, H2BC21, ABCG4, TET1, BLM, ITPR1, TLN2, PDCD4, TUBA3E, KIT, WAS, PLLP, ZKSCAN5, LCP1, REEP2, WNT8B, ANK1, SMC2, GK, CRABP2, IL24, SUPV3L1, ACTR5, AMER1, NCF4, OCRL, CHRM1, TRDN, TEX22, MOCS2, FGFBP2, REC8, MGLL, PCSK1N, XYLT1, RYR2, ZNF836, GRIK3, NBPF4, RAMP1, NUP62CL, RPS27L, UCP2, POLR1G, AEBP1, ANKRD36C, BRINP2, INPP5F, AMIGO2, RINL, TENM3, CHST14, PRIMA1, AP3B2, IL20, SUSD3, RNF168, DYNC2H1, KRT2, KRT8, ZDHHC9, DUT, KCNN4, TACR2, GALNT14, ARC, BGN, PRICKLE3, KLRG2, MAFB, DYNLT3, HOXA6, XIAP, GNE, NXPH3, CLDN12, BCAT1, RGS11, IFI6, PKIB, TEX30, SPATA18, XK, SFTPD, PGF, MAP3K8, PITX1, STAMBPL1, TGFB2, MAGEB16, WTAP, SLC5A5, ZNF532, ANKIB1, CPT1C, FSIP1, HOXA3, PRSS53, ADGRD2, HES7, TRIM14, MLST8, SH2B2, UBE2QL1, CD164L2, PIK3AP1, MKRN3, NEIL3, DCAF8L1, ATP8A2, RPS2, CACNG4, FLG, IFIT3, RTP4, RPP40, ZNF584, HELB, AIFM1, KATNAL1, DNMT3B, ZNF485, RBM14, GPR156, HTRA4, KLHDC9, TMC8, EVA1C, ZNF446, TMEM141, RTL8B, ABCG1, NECAB3, ZBTB7C, ALDH6A1, CD36, CFAP53, GABRP, TNFRSF11A, FATE1, TRMT5, VEPH1, DBP, RNF113A, C3, L1CAM, METTL8, SNTA1, PCSK9, STX1B, BRME1, IGSF9B, RRAGB, P2RY2, TRIL, SARDH, FDXACB1, IQCN, SALL3, CXCR4, RNF43, TPGS1, SNCAIP, SEMA3F, PATL2, KLHL13, KLHDC8B, SLC15A3, DLG5, DNALI1, SLC27A5, GET3, MED13L, HMGN3, NRARP, PLSCR1, RHOBTB1, TNFRSF11B, GNAT2, STAT6, IFITM2, AKAP12, GBP4, STMND1, LAMC3, PLK2, LCN12, CYP4F3, FRMD4A, CDC16, EFEMP1, GFOD1, VPS11, TMEM254, ARHGDIG, RAD51B, HMGB2, PLAAT4, LCA5L, RPS6KL1, THAP5, ELOVL5, PARP10, LIPG, TCEAL3, PLPP2, MNX1, LYPD6, FCMR, KIAA0040, CCN5, TMEM17, ZNF727, HERC1, A4GALT, HERC6, EBAG9, GSDMD, ZNF716, BCL11B, FOXA2, ARMCX4, ZSCAN22, OSBPL9, SLC25A43, GNB4, PUS7, MLKL, PPP1CC, RAB17, EXD2, SHOC2, NRL, ZFPM1, LSM4, SUV39H1, CSGALNACT2, HTATSF1, HPGD, CDH3, FBXW9, MYB, MGAM, ANKDD1B, KLLN, EDA, LRRN3, GJB7, AFAP1L2, PGR, ALS2CL, ADAMTS13, CCDC112, ZMAT4, CC2D2A, MAT1A, SPOCD1, PIP5KL1, EPB41L5, ZNF497, KRT79, PCOLCE, H2BC15, HSPA12A, RBPMS, KCNIP3, KAZN, DLD, ZNRF2, FMNL1, MAGEA1, DNM1, SLC19A2, ANKRD34B, SBK2, ZIC1, KIF5A, DNAJC6, LENG1, ALDH1L2, ELOVL2, TMEM37, CTSF, CTSD, VWA2, PGAP2, PLIN4, ABCG2, TMED8, FRMD6, XG, POU2F3, GALNT16, ZIC4, SLC16A1, FAM241A, CYP4F2, DNAAF2, ADRA1B, SMTNL2, ATG4C, SPEG, CFAP54, AQP11, MEIOSIN, GAREM2, FOXL2NB, ENHO, GGACT, CYP1A1, PCDHGA10, PABIR3, SLC29A1, SPOCK2, UNC5B, SPTBN5, CKMT1B, ZNF383, ZNF385C, UBA3, TYSND1, CDCA5, DHRS2, GBA3, TUB, APOL1, TTBK2, CYP4B1, SLC16A14, TRPS1, CMYA5, MAP7D3, MEPCE, ADCK2, TLCD5, BOLA1, PCDHB6, IRS1, ING2, ZNF823, LRTM2, IRX3, IFI27L2, CST9, WDR62, SERPINB5, NOD1, CLMP, BTG2, RNASEH2A, NETO2, ACOT2, IRS2, SLC16A5, CCDC85B, ZNF787, ZNF689, KCTD15, COL9A3, PCDHA5, ERAP1, KRIT1, WWC2, KLHDC7B, KRTAP4-1, FAM178B, COPG2, ZC3H10, PLTP, PRLR, CACNA1F, LRRC37B, SLC39A4, HOXA7, TRIM55, SULT1A2, TP53TG3D, MMEL1, KCNK2, PARP9, RENBP, FGFR4, PTP4A1, PHETA2, ZG16, SVIL, CRAT, FSTL5, TGM2, CLDN15, KCNK5, RHOG, ACKR3, LRRIQ1, WSCD1, KMT5C, SEPTIN4, TRIM45, TTC9, RAPGEF4, VCF2, LGALS1, PDIA2, JPH2, MTCL2, ZNF470, THNSL1, SEMA4G, CCP110, RAP1GAP2, ZNF90, FUT9, APOBEC3H, LRR1, MPPED2, FAM216A, ERI2, TTL, APEX2, CCL22, WDR89, SLC15A2, FAM110B, PLIN2, PTCD2, IRF2BP1, CARMIL3, PAQR4, REEP1, TMPRSS13, PDZD2, GHR, PEX11A, TMEM182, TBX6, TESK2, GDPD3, TNFRSF25, DIAPH2, ANKAR, LRRC10B, DUSP9, NABP1, TAPBPL, GALNT6, LIFR, TTLL9, ADORA2B, KIF26A, HES6, WDR53, ST6GALNAC4, SLC7A8, GNMT, DNAJC2, GNA14, ERBB4, PCDH19, KCNJ3, HGD, KSR1, TTI1, ZNF574, EDA2R, PLEKHG4, AGAP2, FBXO43, IFI44, TNFRSF14, FIS1, ITGA2, COX6C, SMC1B, FBXO39, TFR2, BEND3, SYTL5, POFUT4, CYB5D1, UBE4A, OAS1, CDKN1C, ZNF30, KRT83, MYBL1, MEST, ITGA9, ZFP3, KANK1, AARSD1, FAM53B, ZNF729, IRF7, GINS1, AAR2, PLA2G4F, NANP, ALDH3B2, MICAL2, KCNQ4, PCP4, GSG1L, ACACB, REXO5, GATAD1, SCIN, DNAAF8, LINGO3, PRRT2, ARMC10, USE1, HSD17B6, B3GALT9, STN1, ILDR1, GRIN2D, TGFBR3L, ALDH1B1, SERPINA5, ZNF843, HOXC10, DUS4L, TAF6, CFAP45, ARL11, LXN, CUL1, RPGR, SAV1, HOXA5, MTERF1, KCNC3, APBB1, SLCO5A1, LRRC61, POLR3F, H2AC6, ZNF34, SERPINA11, WDR47, LRP2, PSG9, P2RY6, MMGT1, PRSS27, E2F7, ZNF566, TCEA3, MEIOB, TMEM106A, DEGS2, AHNAK2, CAP2, B3GALT5, F7, ZNF79, CYP26B1, TDRD7, ELF3, JAKMIP3, DYRK3, PPP1R35, DTX3L, SLC68A1, ARHGEF39, PRX, PLBD1, PRELID3A, CARNS1, CCNP, OPA3, CACNA2D3, NOS1AP, CDH18, TNS1, GPR68, TP53, ZNF503, SYTL4, MAPK13, GLA, NCKAP5, ZNF750, HMCN1, DAND5, TCF24, IFITM1, RAD51D, ANKRD40, SLC12A4, HRC, H2BC5, STXBP1, ZBTB38, RPUSD2, CABCOCO1, GPR50, RHOBTB3, DGAT2, GREB1, TCIM, SYNE3, PCDHA4, OLIG2, DDX50, UBA7, ZBTB33, EGLN2, GABPB1, NLRC5, SMIM30, NOS3, ACTA2, MPC1, RIC3, RSAD2, SH2D3C, TPRG1, FBP1, FCGR3B, WDHD1, CLPB, NPW, ESPN, CES3, CLCN5, MDC1, ZNG1A, LDOC1, POMZP3, PROCR, CXCL12, EMP3, PDE3B, PI15, SMOC2, CELF3, ASTE1, CBLL1, HOXB2, ADAMTS20, ALPL, SLC7A2, DRD1, H1-5, PCNX4, ZNF583, MELK, LGALS3BP, DDX20, ITGA1, SLC52A1, PPFIA3, CYP2S1, PML, FZD9, GBP2, GGT1, KIF24, NRP1, ANKRD30B, CNTN5, RASA3, YY2, CSKMT, DIRAS1, MAPK12, EFHD1, EZH2, MT1X, STMN3, P3H2, NUBP1, ABCC8, CCDC169, RET, TENM1, PCLO, ARMC9, GPX3, C18orf54, ADCY9, C8orf34, MB21D2, SDK1, ZNF581, FAM81A, JADE3, SNX10, KMT2E, TDRD5, LRIG1, FAM13C, DEGS1, LTF, CDYL2, DCST1, C6orf141, HOXA11, ICAM1, SLURP1, CPNE7, CEP164, PILRB, DNAAF1, CYP2J2, PHF11, TUSC1, NES, CHUK, CCDC7, DSCC1, CPXM2, TEX19, C20orf144, NR3C1, GCHFR, GSC, INSYN1, PKN3, ZNF449, H2BC12, HAPSTR2, SOCS1, MCAM, IGFBP4, MAGEB2, TBATA, WDR17, WWC3, FAHD1, IL17RE, TLR2, NHLRC1, S1PR3, CCDC110, LCAT, CAV1, TRANK1, AMOTL1, PCDHA10, C1QTNF6, ZNF619, EGR3, IFT56, TNFRSF18, PPM1E, CDV3, CLEC3A, GTPBP10, ELOVL3, SYN1, SACK1B, SLC25A14, ACBD7, SYT8, HEMK1, FAM161B, CALHM6, ANKRD31, PCDHGA8, HEXIM2, FBXO15, FREM2, ZNF337, IFI27, PSAT1, GABRB3, WDR83, JUND, RCL1, UFSP2, LMLN, S100A4, PIK3IP1, MAPK8IP2, TRPC6, DIXDC1, NALF2, H2AC13, PRIMPOL, IFT22, TFAP2C, AKAP5, GCC1, KAT14, TBC1D25, RHOT1, SSC4D, LAMP2, POP7, RAP2C, TMEM108, TLR3, ZNF98, ERAP2, RPRM, SLC1A2, GLYATL2, WBP2NL, NPPC, DLC1, ZNF723, UFSP1, IRF6, SCML2, REX1BD, CREM, UCHL1, MBTPS2, EME2, JAK2, MAGEB6, APC, SPMIP5, SAXO5, TRUB2, CFAP97, P2RX7, FGG, NOD2, FGD3, PDE6A, DOCK8, HAAO, ZNF75D, ZMIZ1, IFITM10, CBX3, ARHGAP10, MZF1, H2BC26, FGGY, OASL, LHX6, PDGFRB, PIGO, FAAP24, IQGAP2, FANCG, FGFBP3, TMEM139, HENMT1, PNPT1, FOXP3, MYEOV, MAP3K4, TRIM22, APOD, FAS, AARD, CDC42EP4, IFIT2, ZNF571, RNF149, CRISPLD2, SSPN, DPH6, GPR27, PXMP4, SYT15, MLF1, ISOC1, ZDHHC14, ABLIM3, CLDN1, BPGM, MPV17L2, DOC2A, CLTRN, DDIAS, CSF1, LTBP4, ABRAXAS1, STIM1, RAET1L, MEGF9, CLCA2, DSCAM, GPR173, FBXL15, N4BP3, LPAR5, ZNF837, ENO2, TCEAL1, CAPN11, LRRC73, ABCA12, BCAS3, ENTR1, KCTD12, DPYSL4, SIGMAR1, C2CD4A, RXRA, FAM234B, FAM184B, FES, TMPRSS2, PCLAF, NHLH2, PIERCE2, IFNL2, FSD1L, RDH16, PROX2, FAM120C, HEG1, MAP1A, KPNA7, DNAJA4, ZNF747, EDN2, ACOT4, TRIM56, LTBP1, ID3, PHEX, CFAP92, GPAM, MYO16, ARL4A, SAMD15, PWWP3B, ERFE, NEURL1, TRPV3, SAMHD1, GPER1, PISD, ARPIN, BRINP1, CASQ2, BMERB1, PSTK, RADIL, SYNPO2, CGREF1, ZBTB2, ROR2, NSMCE4A, SAC3D1, HECW2, AMBP, VWA3B, ALG9, KCNC1, ST3GAL3, SIAH2, DISP2, PRR5-ARHGAP8, LRRC4, RTL8C, NOTUM, OXER1, PLAAT3, ZC3HAV1, FUT8, ACSM3, DLX3, HAUS7, SLC25A25, ZNF324, ZNF565, C2orf69, SYNPO, RBM43, SYCE2, H4C8, CMPK2, HMOX1, TBX4, PIM2, FAM186B, PGLYRP2, SLC4A10, COPS9, MID1IP1, LTBP2, UGT1A6, LOXL3, PCED1B, MRPL17, RTL8A, ZNF385B, MMP13, PCDHA13, GBP3, HBA1, UBE2F, COPZ2, CDKL1, SLC26A1, FOXD3, CHAMP1, MYNN, THBS1, LDB3, PCDH8, HSD3B7, SMPD3, KITLG, GRPR, RASL11B, TMEM164, KIF13A, TENT5B, SMKR1, CASZ1, PAQR7, THSD4, SYP, H2AC11, IGSF1, RHOB, ZNF133, LRRK1, OR2B6, IRAK1BP1, MMRN2, NRIP1, MGAT5B, TMEM270, CD44, ARHGEF6, PROM2, KREMEN2, TDRD1, IL2RB, SH3TC2, IRX5, BACE1, HPDL, STPG3, TMC5, USP51, CSTL1, CCDC74B, TLCD3B, PSMB10, PCDHA9, H2BC11, PLXNA4, PALLD, PCOLCE2, GNAO1, ZNG1E, RHOH, CDKN2AIP, SERPINB9, IL15RA, CITED4, SPNS2, PRXL2A, CUTC, SHQ1, C1GALT1C1L, INSYN2A, SDR42E1, ZNF81, ZNF280C, DHX58, TRIM21, BST2, POTEF, TNFSF13, CD47, SELENOM, SERPING1, EXO1, RP2, FLT3LG, SULT2B1, NEFH, ABCD4, CLPSL1, SLC4A8, NEK1, ABCA3, BNC1, LCMT2, DECR2, PDZK1, DST, SLC25A20, C9orf152, CYP4F11, C5AR2, NAV1, HOXC8, KYNU, JAK3, SMURF1, PDK3, ARMC2, SCLY, MBNL3, KAT6B, SOX3, CSF1R, MITF, ARK2C, TTC28, OAS3, ASNSD1, GPR135, RAB40A, CCDC88A, AHRR, MBLAC1, SAYSD1, TRMT2B, MOK, ARMCX1, LIN7A, CNPY4, DNAAF3, IGFALS, ARF6, MCHR2, ZNRF1, OXCT1, RPP38, SPTBN4, RIPPLY3, PPP1R1C, SLCO3A1, PLA2G3, ARHGAP4, ASCL2, TPM1, SLC27A4, FLNB, TMEM25, PHF20, SH2D2A, HEYL, IRF9, SLC5A6, MAG, PVR, ASS1, CDHR3, ATL1, DCAF4, HIVEP3, SAMD9L, SGK1, CKMT1A, ARL4D, CDON, FBXO45, ZNG1B, TMTC3, DMC1, SCML1, SRRM5, APBA2, ZNF770, SIPA1, IGSF8, DDX60L, PCCB, SESN1, TSC22D3, OR1F1, HAGHL, ENOX2, DDX60, KCNN2, MYT1, SH3TC1, TRIB3, ADPRHL1, KRT18, PDCD2L, ADGRB2, E2F2, UQCC4, BDH1, RERG, PADI2, H1-3, EEIG2, KRT17, SEMA3C, ALKBH1, PLCB2, APOL6, BARX2, ARTN, GPN3, NAALADL2, EHD4, ANKRD2, PSCA, SYNE4, FABP5, ARRDC3, SLC25A35, LMOD1, NPY5R, EME1, KLHL11, IFITM3, TUBB6, ZCCHC2, PGCKA1, SGCG, VAV1, NOTCH1, SOX18, PGM5, PLEKHF1, ZNF354A, ELAPOR2, INKA2, MFAP3L, SMARCA1, CELF5, EOLA1, NBPF6, PIWIL4, EIF4E3, MALRD1, CPA4, UTP14A, ATRIP, ORC5, NLGN4X, CHN1, VPS50, RNF150, PFKFB1, IL1RN, SEMA3G, CEL, PTGES, GRK5, CR2, TERT, CPSF4, PLXDC2, KLHL31, ADAM32, TCEAL4, KLHL35, VGF, FTCDNL1, ZNF208, AOX1, TNNC1, H2AX, PLAGL1, U2AF1L4, DTX1, SLAIN1, UBE2L6, B4GALNT2, RRS1, FAM220A, NMRK1, COL16A1, TAF3, B3GALNT1, NGFR, NT5E, TENT5C, TRIM7, SLC25A45, SERTAD1, SYNE2, SH3BP5, RTN4RL1, DUSP19, HSPB8, SELENOP, P2RX4, SGK3, CERCAM, RDH12, LRRN2, KRTCAP3, CCDC180, DSG1, SERPINA9, HCFC1R1, FTL, EMILIN1, ZNF146, ACSS1, HSH2D, RUNDC3B, ZNF114, RBM15, ARG2, HAP1, PGBD5, S100A7A, CD274, NPR3, FAM133A, PRSS36, LYPD6B, TXNDC16, CCDC28B, GGT5, HLA-DRB5, EMP2, PARP14, PAQR5, B9D2, CCDC87, C1orf21, DYNC1I1, MLLT3, PHF6, IGDCC3, RASSF8, UNC13B, CDKL5, FNDC11, MNS1, SMS, TYMP, REM2, HCAR2, ATG14, PLCD3, SYPL1, ACTG2, NAT16, HOXA2, PTP4A3, LOXL2, PNPLA8, ZNF213, DIPK1B, ETV7, ARHGEF19, POU3F1, AP1S2, LRRC3, L2HGDH, APOL2, MLH3, GEM, IPO11, RAB30, GNAI2, WDR97, KMT2A, EFS, HHEX, IFIT5, ANO3, CALD1, SULF1, RPP25, AFF3, SKIDA1, ZSCAN12, COMTD1, TMEM151A, RAB8B, TSPYL5, CFAP157, APOE, GAL, NMNAT2, ANXA2R, TRIM59, TRIP6, FBXO4, S100A8, ABHD1, ITPK1, PDGFRL, MINDY4B, THEMIS2, TOR4A, CACNA1D, COL9A2, XCL1, GTF2H2C, PDLIM3, APOA1, PABIR2, IRF1, GPR176, BTN3A2, SERPINA12, COL5A1, ARMCX6, PTH1R, FCHO1, CYBB, EML1, TTC22, GALM, BBOF1, CHST7, ECSIT, SPHK2, HYLS1, SLC22A4, POLI, HSD11B2, GRIK4, BATF2, KRT24, NEB, MFAP2, C5orf58, SYBU, POPDC3, IFRD1, NR5A2, BLNK, CCNJ, IFI35, PSTPIP2, S100A7, ZNF182, TOR1B, COASY, KISS1R, IFIH1, LRFN2, OLFM1, BAG3, PRRT4, WNT10B, ITGA2B, GLYCTK, EOLA2, FCN2, ACVRL1, CGRRF1, ZNF165, MPP2, EIF2AK2, BLK, P2RX5, ZBTB45, IFIT1, FOXN1, TCP11L1, USP18, BFSP2, PCYOX1L, SLC37A4, FST, FYB2, LSG1, GMPR, CCDC15, CARD19, ACTL8, ZNF333, SPINK5, ZNF425, CREB3L1, ZNF428, ACOT1, CDC25B, DYRK1B, TH, P2RX2, DCPH1, RPL22L1, DHDH, CTC1, C5orf34, CCDC9B, THOC6, ZFYVE26, HPRT1, GFRA1, AVPI1, LAGE3, ZNF14, TMEM52, PGBD1, GATA3, ARSB, EMILIN3, EPOR, FGF18, TP53I11, NCAPG2, RGS16, IVD, FFAR2, DCLRE1A, GFRA2, NPY1R, SAMD11, TIMP3, CEP97, NINL, OTUD7A, HES2, RP9, DSCAML1, GSTO2, MX1, IFT57, ANGEL1, POLE2, SPDYC, CDC42EP5, RARRES2, DPYSL2, RINT1, AZGP1, TPBG, RAB37
Column: 9031723.f2.xlsx-Protein-coding_p_0_05_FC_0_5-Gene_ID
Caption: Table S2: differentially expressed protein-coding genes and lncRNAs  Click here for additional data file

Paper: PMC7204353 (part 1 of 2)
